Gene lists read by software from the paper's tables and supplementary files (Rummagene). Names were converted to human gene symbols, whatever the organism studied; row order is not kept.

Genes (25): ZYG11B, COASY, PLEKHO2, DEDD2, FADS2, IMMT, ZNF579, DAP, RAPGEF3, HAPSTR1, PI4K2A, SNX20, ZBTB45, UBAP1, IP6K1, UAP1L1, C1QTNF8, SLC4A11, MXRA8, PTCH1, RPRD1A, FRMD1, ABCA7, GALR1, LASP1
Column: pone.0263901.s001.docx-0-Gene_name
Caption: S1 Table in **S1 File**  (DOCX)  Click here for additional data file

Paper: PMC9084522
